Gene lists read by software from the paper's tables and supplementary files (Rummagene). Names were converted to human gene symbols, whatever the organism studied; row order is not kept.

Genes (131): AARS1, ABCC1, ACTN1, ACTN2, ANK1, ANK2, APC, APOL4, AR, ARL3, BRCA1, BRCA2, BRIP1, CACNA1C, CACNA1D, CACNA1E, CACNA1H, CACNA1S, CARD8, CASR, CFB, CFI, CHD2, CHD7, CHRNA4, COL12A1, COL1A1, COL3A1, COL5A1, COL5A2, COL6A1, COL6A2, COL6A3, COL7A1, CRB1, CRYM, CTNND1, DNASE1, DPP6, EGFR, EIF2AK2, ELANE, EP300, ERBB3, ERBB4, ERCC6, ETV6, EVC2, F12, F13A1, FAT2, FBN2, FGFR2, FH, FLG, FLT4, GCNT2, GRIN1, GRN, GSDME, HGF, IGF1R, INSR, IRF3, JAK1, JAK2, JPH2, JPH3, KCNA1, KCNQ1, KCNQ2, KCNQ3, KCNQ4, KIF1B, KMT2A, KMT2D, KNG1, KRT14, KRT2, KRT4, KRT5, KRT9, LAMA3, LDLR, LPA, LTBP3, MATN3, MET, MSH2, MUC5B, MYC, MYOF, NEFH, NFKB1, NLRP1, NLRP12, OPN1SW, PAX3, PBX1, PDGFRB, PKD1, PLCG2, PMP22, PROC, PRSS1, RANBP2, ROR2, SCN11A, SCN2B, SCN4A, SCN5A, SLC5A2, SLC6A2, SMARCA4, SPG7, SPTA1, SPTAN1, SPTB, SPTBN1, SRCAP, TBXA2R, TECTA, TEK, TIE1, TNC, TNRC6A, TP53, TP63, TRPA1, TRPC3, TTF2
Column: btaf305_supplementary_data.xlsx-Supplementary_Table_7-Unnamed_4

Genes (123): AARS1, ABCC1, ACTN1, ACTN2, AIRE, ANK1, ANK2, APC, APOL2, AR, ARL2, BRCA1, BRCA2, BRIP1, CACNA1C, CACNA1D, CACNA1H, CACNA1S, CAPN5, CASR, CFB, CHD2, CHD8, CHEK2, CHRNA4, COL11A1, COL12A1, COL1A1, COL3A1, COL5A1, COL6A1, COL6A2, COL6A3, COL7A1, CRB1, CRYM, CTNND1, DNASE1, DPP6, EIF2AK2, ELANE, EP300, EPHA2, ERBB3, ERBB4, ERCC6, ETV6, EVC2, FBN1, FGFR2, FH, FLG, GCNT2, GFAP, GRIN1, GRN, GSDME, HECW2, HGF, IGF1R, INSR, IRF3, JAK1, JAK2, JPH3, KCNQ1, KCNQ2, KCNQ3, KCNQ4, KMT2B, KMT2D, KNG1, KRT14, KRT4, KRT5, KRT9, LAMA3, LDLR, LMX1B, LPA, LTBP3, MATN3, MET, MSH2, MYC, MYOF, NEFH, NFKBIA, NLRC4, NLRP1, NLRP12, NR3C1, PAX2, PDGFRB, PKD1, PLCG2, PMP22, PRSS1, RAD54L, RANBP2, RASA1, ROR2, SCN11A, SCN1B, SCN4A, SCN5A, SLC5A2, SLC6A1, SPG7, SPTA1, SPTAN1, SPTB, SPTBN1, TBXA2R, TECTA, TGM6, TIE1, TNC, TNRC6B, TP53, TP63, TRPA1, TRPC3
Column: btaf305_supplementary_data.xlsx-Supplementary_Table_7-Unnamed_5

Genes (210): A2ML1, AARS1, ABCC1, ACTN1, ACTN2, ADCY5, ADRB1, ALG8, ALPK1, ANK1, ANK2, AP1G1, APC, APOB, APOL2, AQP2, AR, ARL2, ARL3, ATL1, ATR, BMPR1B, BRCA1, BRCA2, BRIP1, C5, CACNA1C, CACNA1D, CACNA1E, CACNA1H, CACNA1S, CAPN5, CASR, CDC42BPB, CEL, CETP, CFB, CFI, CHD2, CHD7, CHEK2, CHMP2B, CHRNA4, CLCN7, COL11A1, COL12A1, COL1A1, COL3A1, COL5A1, COL6A1, COL6A2, COL6A3, COL7A1, CPT2, CRB1, CRYM, CTNND1, DACT1, DHX37, DNASE1, DPP6, EIF2AK2, ELANE, EP300, EPHA2, EPHB4, ERBB3, ERBB4, ERCC6, ETV6, EVC2, F12, F13A1, FBN1, FBN2, FGFR2, FH, FHOD3, FLG, FLI1, FLT4, GCNT2, GFAP, GLMN, GRIK2, GRIN1, GRN, GSDME, HCK, HGF, HLA-G, HNF4A, IFNGR1, IGF1R, IL17RD, INSR, IRF3, JAK1, JAK2, JPH2, JPH3, KCNA1, KCNQ1, KCNQ2, KCNQ3, KCNQ4, KIF1B, KMT2A, KMT2B, KNG1, KRT1, KRT14, KRT2, KRT4, KRT5, KRT9, LAMA3, LDLR, LIPC, LPA, LTBP3, MATN3, MEFV, MET, MFAP5, MMP13, MPL, MS4A2, MSH2, MTHFR, MTOR, MYC, MYH6, MYLK, MYOF, NEFH, NFKB1, NFKBIA, NLRC4, NLRP1, NLRP12, NR3C1, NRIP1, PANK4, PARN, PAX3, PBX1, PDGFRB, PKD1, PKP2, PLCG2, PLS1, PMP22, POLE, POLR1A, PPM1D, PRKD1, PROC, PROM1, PRSS1, RAD54L, RALA, RANBP2, RASA1, RHAG, RIMS1, RNF2, ROR2, SCN11A, SCN2B, SCN4A, SCN5A, SCN9A, SEC23B, SETX, SLC40A1, SLC4A1, SLC5A2, SLC6A1, SMAD9, SMARCA4, SMARCAD1, SORT1, SPG7, SPTA1, SPTAN1, SPTB, SPTBN1, SYN2, TAS2R16, TBXA2R, TECTA, TEK, TGM6, TIE1, TKT, TNC, TNRC6A, TNRC6B, TNXB, TOR1A, TP53, TP63, TPM3, TRPA1, TRPC3, TTF2, VPS16, VWF, YARS1
Column: btaf305_supplementary_data.xlsx-Supplementary_Table_8-Unnamed_6

Genes (213): A2ML1, AARS1, ABCC1, ACTN1, ACTN2, ADCY5, AIRE, ALG8, ALPK1, ANK1, ANK2, AP1G1, APC, APOB, APOL2, APOL4, AQP2, AR, ARL2, ARL3, ATL1, ATR, BMPR1B, BRCA1, BRCA2, BRIP1, C5, CACNA1C, CACNA1D, CACNA1E, CACNA1H, CACNA1S, CARD8, CASR, CDC42BPB, CEL, CETP, CFB, CFI, CHD2, CHD8, CHEK2, CHMP2B, CHRNA4, CLCN7, COL12A1, COL1A1, COL3A1, COL5A1, COL5A2, COL6A1, COL6A2, COL6A3, COL7A1, CPT2, CRB1, CRYM, CTNND1, DACT1, DHX37, DNASE1, DPP6, EGFR, EIF2AK2, ELANE, EP300, EPHA2, EPHB4, ERBB3, ERBB4, ERCC6, ETV6, EVC2, F12, F13A1, FAT2, FBN1, FGFR2, FH, FHOD3, FLG, FLI1, FLT4, GCNT2, GFAP, GLMN, GRIK2, GRIN1, GRN, GSDME, HCK, HECW2, HGF, HLA-G, HNF4A, HTR1A, IFNGR1, IGF1R, IL17RD, INSR, IRF3, JAK1, JAK2, JPH2, JPH3, KCNA1, KCNQ1, KCNQ2, KCNQ3, KCNQ4, KMT2B, KMT2D, KNG1, KRT1, KRT14, KRT2, KRT4, KRT5, KRT9, LAMA3, LDLR, LIPC, LMX1B, LPA, LTBP3, MATN3, MEFV, MET, MFAP5, MMP13, MPL, MS4A2, MSH2, MTHFR, MTOR, MUC5B, MYC, MYH6, MYLK, MYOF, NEFH, NFKBIA, NLRC4, NLRP1, NLRP12, NRIP1, OPN1SW, PANK4, PARN, PAX2, PAX3, PDGFRB, PKD1, PLCG2, PLS1, PMP22, POLE, POLR1A, PPM1D, PRKD1, PROC, PROM1, PRSS1, RAD54L, RALA, RANBP2, RHAG, RIMS1, RNF2, ROR2, SCN11A, SCN1B, SCN4A, SCN5A, SCN9A, SEC23B, SETX, SLC40A1, SLC4A1, SLC5A2, SLC6A1, SLC6A2, SMAD9, SMARCA4, SORT1, SPG7, SPTA1, SPTAN1, SPTB, SPTBN1, SRCAP, SYN2, TAS2R16, TBXA2R, TECTA, TEK, TGM6, TIE1, TKT, TNC, TNRC6A, TNRC6B, TNXB, TOR1A, TP53, TP63, TPM3, TRPA1, TRPC3, TTF2, VPS16, VWF, YARS1
Column: btaf305_supplementary_data.xlsx-Supplementary_Table_8-Unnamed_7

Genes (136): AARS1, ABCC1, ACTN1, ACTN2, ANK1, ANK2, APC, APOL2, AR, ARL2, ARL3, BRCA1, BRCA2, BRIP1, CACNA1D, CACNA1E, CACNA1H, CACNA1S, CAPN5, CASR, CFB, CFI, CHD2, CHD7, CHRNA4, COL11A1, COL12A1, COL1A1, COL3A1, COL5A1, COL6A1, COL6A2, COL6A3, COL7A1, CRB1, CRYM, CTNND1, DNASE1, DPP6, EIF2AK2, ELANE, EP300, EPHA2, ERBB3, ERBB4, ERCC6, ETV6, EVC2, F12, F13A1, FBN2, FGFR2, FH, FLG, FLT4, GCNT2, GFAP, GRIN1, GRN, GSDME, HGF, IGF1R, INSR, IRF3, JAK1, JAK2, JPH2, JPH3, KCNA1, KCNQ1, KCNQ2, KCNQ3, KCNQ4, KIF1B, KMT2A, KMT2B, KNG1, KRT14, KRT2, KRT4, KRT5, KRT9, LAMA3, LDLR, LPA, LTBP3, MATN3, MBL2, MET, MSH2, MYC, MYOF, NEFH, NFKB1, NFKBIA, NLRC4, NLRP1, NLRP12, NR3C1, PAX3, PBX1, PDGFRB, PKD1, PLCG2, PLS1, PMP22, PROC, PRSS1, RAD54L, RANBP2, RASA1, ROR2, SCN11A, SCN2B, SCN4A, SCN5A, SLC5A2, SLC6A1, SPG7, SPTA1, SPTAN1, SPTB, SPTBN1, TBXA2R, TECTA, TEK, TGM6, TIE1, TNC, TNRC6A, TNRC6B, TP53, TP63, TRPA1, TRPC3, TTF2
Column: btaf305_supplementary_data.xlsx-Supplementary_Table_9-Unnamed_6

Genes (139): AARS1, ABCC1, ACTN1, ACTN2, AIRE, ANK1, ANK2, APC, APOL4, AR, ARL2, ARL3, BRCA1, BRCA2, BRIP1, CACNA1C, CACNA1D, CACNA1E, CACNA1H, CACNA1S, CARD8, CASR, CFB, CFI, CHD2, CHD8, CHEK2, CHRNA4, COL12A1, COL1A1, COL3A1, COL5A1, COL5A2, COL6A1, COL6A2, COL6A3, COL7A1, CRB1, CRYM, CTNND1, DNASE1, DPP6, EGFR, EIF2AK2, ELANE, EP300, EPHA2, ERBB3, ERBB4, ETV6, EVC2, F12, F13A1, FAT2, FBN1, FGFR2, FH, FLG, FLT4, GCNT2, GFAP, GRIN1, GRN, GSDME, HECW2, HGF, IGF1R, INSR, IRF3, JAK1, JAK2, JPH3, KCNA1, KCNQ1, KCNQ2, KCNQ3, KCNQ4, KMT2B, KMT2D, KNG1, KRT14, KRT2, KRT4, KRT5, KRT9, LAMA3, LDLR, LMX1B, LPA, LTBP3, MATN3, MET, MSH2, MUC5B, MYC, MYOF, NEFH, NFKBIA, NLRC4, NLRP1, NLRP12, OPN1SW, PAX2, PDGFRB, PKD1, PLCG2, PMP22, PROC, PRSS1, RAD54L, RANBP2, ROR2, SCN11A, SCN1B, SCN4A, SCN5A, SFTPA2, SLC5A2, SLC6A2, SMARCA4, SPG7, SPTA1, SPTAN1, SPTB, SPTBN1, SPTBN2, SRCAP, TBXA2R, TECTA, TGM6, TIE1, TNC, TNRC6A, TNRC6B, TP53, TP63, TRPA1, TRPC3, TTF2
Column: btaf305_supplementary_data.xlsx-Supplementary_Table_9-Unnamed_7

Genes (225): A2ML1, AARS1, ABCC1, ACTN1, ACTN2, ADCY5, ADRB1, ALG8, ALOX5, ALPK1, ANK1, ANK2, AP1G1, APC, APOB, APOL2, AQP2, AR, ARL2, ARL3, ATL1, ATR, BMPR1B, BRCA1, BRCA2, BRIP1, C5, CACNA1C, CACNA1D, CACNA1E, CACNA1H, CACNA1S, CAPN5, CARD14, CASR, CDC42BPB, CEL, CETP, CFB, CFI, CHD2, CHD5, CHD7, CHEK2, CHMP2B, CHRNA4, CLCN7, COL11A1, COL12A1, COL1A1, COL3A1, COL5A1, COL6A1, COL6A2, COL6A3, COL7A1, CPT2, CRB1, CRYM, CTNND1, DACT1, DHX37, DICER1, DNASE1, DPP6, EGFR, EIF2AK2, ELANE, EP300, EPHA2, EPHB4, ERBB3, ERBB4, ERCC6, ETV6, EVC2, F12, F13A1, FBN1, FBN2, FGFR2, FH, FHOD3, FLG, FLI1, FLNC, FLT4, GCNT2, GFAP, GLMN, GRIK2, GRIN1, GRN, GSDME, HCK, HECW2, HGF, HLA-G, HNF4A, IFNGR1, IGF1R, IL17RD, INSR, IRF3, JAK1, JAK2, JPH2, JPH3, KCNA1, KCNQ1, KCNQ2, KCNQ3, KCNQ4, KIF1B, KMT2A, KMT2B, KNG1, KRT1, KRT14, KRT2, KRT4, KRT5, KRT9, LAMA3, LDLR, LIPC, LMX1B, LPA, LTBP3, MATN3, MBL2, MEFV, MET, MFAP5, MMP13, MPL, MS4A2, MSH2, MTHFR, MTOR, MYC, MYH6, MYLK, MYOF, NEFH, NET1, NFKB1, NFKBIA, NLRC4, NLRP1, NLRP12, NR3C1, NRIP1, NTN1, PANK4, PARN, PAX3, PBX1, PDGFRB, PIK3R1, PKD1, PKP2, PLCG2, PLS1, PMP22, POLE, POLR1A, PPM1D, PRKD1, PROC, PROM1, PRSS1, RAD54L, RALA, RANBP2, RASA1, RHAG, RIMS1, RNF2, ROR2, SCN11A, SCN2B, SCN4A, SCN5A, SCN9A, SEC23B, SETX, SLC40A1, SLC4A1, SLC5A2, SLC6A1, SLC6A2, SMAD9, SMARCA4, SMARCAD1, SORT1, SPG7, SPTA1, SPTAN1, SPTB, SPTBN1, SRCAP, SYN2, TAS2R16, TBXA2R, TECTA, TEK, TGM6, TIE1, TKT, TNC, TNRC6A, TNRC6B, TNXB, TOR1A, TP53, TP63, TPM3, TRIO, TRPA1, TRPC3, TTF2, VPS16, VWF, YARS1
Column: btaf305_supplementary_data.xlsx-Supplementary_Table_10-Unnamed_6

Genes (220): A2ML1, AARS1, ABCC1, ACTN1, ACTN2, ADCY5, AIRE, ALG8, ALPK1, ANK1, ANK2, AP1G1, APC, APOB, APOL2, APOL4, AQP2, AR, ARL2, ARL3, ATL1, ATR, BMPR1B, BRCA1, BRCA2, BRIP1, C5, CACNA1C, CACNA1D, CACNA1E, CACNA1H, CACNA1S, CARD8, CASR, CDC42BPB, CEL, CETP, CFB, CFI, CHD2, CHD5, CHD8, CHEK2, CHMP2B, CHRNA4, CLCN7, COL12A1, COL1A1, COL3A1, COL5A1, COL5A2, COL6A1, COL6A2, COL6A3, COL7A1, CPT2, CRB1, CRYM, CTNND1, DACT1, DHX37, DNASE1, DPP6, EGFR, EIF2AK2, ELANE, EP300, EPHA2, EPHB4, ERBB3, ERBB4, ERCC6, ETV6, EVC2, F12, F13A1, FAT2, FBN1, FGFR2, FH, FHOD3, FLG, FLI1, FLNB, FLT4, GCNT2, GFAP, GLMN, GRIK2, GRIN1, GRN, GSDME, HCK, HECW2, HGF, HLA-G, HNF4A, HTR1A, IFNGR1, IGF1R, IL17RD, INSR, IRF3, JAK1, JAK2, JPH2, JPH3, KCNA1, KCNQ1, KCNQ2, KCNQ3, KCNQ4, KMT2B, KMT2D, KNG1, KRT1, KRT14, KRT2, KRT4, KRT5, KRT9, LAMA3, LDLR, LIPC, LMX1B, LPA, LTBP3, MATN3, MEFV, MET, MFAP5, MMP13, MPL, MS4A2, MSH2, MTHFR, MTOR, MUC5B, MYC, MYH6, MYLK, MYOF, NEFH, NET1, NFKBIA, NLRC4, NLRP1, NLRP12, NRIP1, OPN1SW, PANK4, PARN, PAX2, PAX3, PDGFRB, PDX1, PKD1, PLCG2, PLS1, PMP22, POLE, POLR1A, PPM1D, PRKD1, PROC, PROM1, PRSS1, RAD54L, RALA, RANBP2, RHAG, RIMS1, RNF2, ROR2, SCN11A, SCN1B, SCN4A, SCN5A, SCN9A, SEC23B, SETX, SFTPA2, SLC40A1, SLC4A1, SLC5A2, SLC6A1, SLC6A2, SMAD9, SMARCA4, SORT1, SPG7, SPTA1, SPTAN1, SPTB, SPTBN1, SPTBN2, SRCAP, SYN2, TAS2R16, TBXA2R, TECTA, TEK, TGM6, TIE1, TKT, TNC, TNRC6A, TNRC6B, TNXB, TOR1A, TP53, TP63, TPM3, TRIO, TRPA1, TRPC3, TTF2, VPS16, VWF, YARS1
Column: btaf305_supplementary_data.xlsx-Supplementary_Table_10-Unnamed_7

Genes (507): AARS1, ABCB6, ABL1, ACAN, ACO2, ACOX1, ADAM10, ADAR, ADCY5, ADNP, AHDC1, AIRE, AKAP9, ALDH18A1, ALG5, ALG8, ALPL, ANKH, ANTXR1, ANXA11, AP1G1, AP2S1, APC, APOB, APP, APPL1, AR, ARF1, ARFGEF1, ASPRV1, ATAD3A, ATL1, ATM, ATP5MC3, ATP6V0A1, ATP6V1A, ATR, AUTS2, AVP, AXIN2, BAG3, BAP1, BARD1, BEST1, BICD2, BICRA, BPTF, BRCA1, BRCA2, BRIP1, BRPF1, BUB1B, CAMTA1, CAPN3, CASQ1, CAV3, CBL, CCDC88C, CCM2, CDC42BPB, CDC73, CDKN1C, CDKN2A, CFI, CFTR, CHCHD10, CHMP2B, CLPB, CLTC, CNNM2, CNOT1, CNOT3, COG4, COL18A1, COL8A2, COMP, COPA, CPOX, CPT1C, CREB3L3, CRELD1, CSNK2B, CUL3, CUX1, CYCS, CYFIP2, CYP11B1, DACT1, DCC, DCTN1, DDB1, DEPDC5, DHTKD1, DIAPH1, DICER1, DLG4, DMXL2, DNA2, DNAJB11, DNMT1, DNMT3A, DPF2, DTNA, DVL3, DYNC1H1, DZIP1, EBF3, EEF1A2, EFTUD2, EGR2, EHMT1, EIF5A, ELOVL4, ELP1, ELP4, ENAM, ENPP1, EPAS1, EPB41, EPCAM, EPHB4, ERCC6, ERMARD, ESR1, EVC2, F2, F5, FAR1, FBXO11, FBXW11, FGA, FH, FIG4, FLCN, FLT4, FREM1, FSHR, FTL, GABBR2, GANAB, GARS1, GATAD2B, GCH1, GCM2, GCNT2, GDAP1, GHR, GJA1, GJA5, GJA8, GLS, GLUD1, GMNN, GNAS, GNE, GREB1L, GRIN1, GRM1, GRN, GSDME, GUCY2D, H1-4, H3-3B, HARS1, HDAC4, HECW2, HFE, HMBS, HNF1A, HNMT, HNRNPA1, HNRNPK, HNRNPR, HNRNPU, HPD, HSF4, HSPA9, HTRA1, HTT, IFIH1, IFITM5, IFNGR1, IKBKB, IL17RD, IL6ST, IMPDH1, INSL3, INSR, ITGA2B, JAK1, JARID2, JPH2, KANSL1, KAT8, KCNB1, KCNC3, KCND3, KCNE1, KCNJ2, KCNQ2, KDM4B, KIF11, KIF1A, KIF22, KIF23, KITLG, KLF1, KNG1, KPNA3, KRIT1, KRT1, LAMA3, LBR, LDB3, LEMD3, LITAF, LMBRD2, LRRK2, LSS, LYZ, LZTR1, MACF1, MAGEL2, MAP1B, MAPK8IP3, MAPRE2, MAPT, MARS1, MAT1A, MATN3, MBD4, MCM2, MEF2C, MEFV, MEIS2, MEN1, MFAP5, MFN2, MIB1, MINPP1, MITF, MKRN3, MLH1, MMP13, MORC2, MPZ, MSTO1, MTHFR, MTOR, MVD, MVK, MYC, MYL2, MYLK, MYO6, MYO7A, MYOC, MYRF, MYT1L, NAA15, NACC1, NAGLU, NARS1, NBEA, NCDN, NCSTN, NEUROD2, NF1, NF2, NIPA1, NIPBL, NLRC4, NLRP1, NOG, NPRL2, NPTX1, NR3C1, NTRK2, OAS1, OPA1, OPA3, OPLAH, OPTN, OSMR, OTULIN, P2RX2, P4HA2, P4HB, PACS1, PAK1, PALB2, PANX1, PARN, PAX2, PAX3, PBX1, PC, PCGF2, PCSK9, PDCD10, PDE4D, PDE8B, PDGFB, PER3, PHACTR1, PIGT, PIK3CD, PIKFYVE, PKD1, PKD2, PKLR, PLCB4, PLEC, PLEKHM1, PLG, PMVK, PNPT1, POGLUT1, POGZ, POLD1, POLE, POLR1B, POLR1D, POLR2A, POLR3B, POLRMT, POT1, PPARG, PPM1D, PPP1CB, PPP2R1A, PPP2R5D, PRDX3, PRKCSH, PRMT9, PRNP, PRODH, PROK2, PROM1, PROS1, PRPF3, PRPF31, PRPF8, PRR12, PSAP, PSENEN, PSTPIP1, PTCH1, PTDSS1, PTEN, PTH1R, PUM1, PURA, QRICH1, RAD21, RAD51, RANBP2, RB1, RBPJ, RELN, REN, RERE, RET, RHAG, RHO, RIPK1, RLBP1, RNASEL, RNF13, RNF170, RNF213, RPE65, RPL13, RPL5, RPS17, RPS19, RPS24, RPS26, RPS29, RPSA, RRM2B, SAG, SAMHD1, SASH1, SDHA, SDHAF2, SDHB, SDHC, SDHD, SEC61A1, SET, SETD2, SF3B2, SFTPC, SIN3A, SKI, SLC12A2, SLC1A2, SLC20A2, SLC26A8, SLC30A2, SLC33A1, SLC34A1, SLC3A1, SLC40A1, SLC4A1, SLC7A9, SLCO2A1, SLFN14, SMARCB1, SMARCD1, SMC3, SMS, SNAP25, SNCA, SNRNP200, SNRPB, SOD1, SON, SOST, SOX9, SPEN, SPINK1, SPR, SPRED1, SPTBN2, SQSTM1, SRP54, SSBP1, STAG1, STAT1, STIM1, STING1, STT3A, STUB1, STX1B, STXBP1, SUFU, SUPT16H, SUZ12, SYNGAP1, TAB2, TARDBP, TBC1D24, TBK1, TBR1, TCAP, TCOF1, TEK, TENM4, TERT, TET3, TGFBI, TGFBR2, THAP1, THSD4, TINF2, TLL1, TMC1, TMEM127, TMEM240, TMEM43, TMEM63A, TMEM98, TNFRSF11A, TNFRSF13B, TNNC1, TNNI3, TNPO2, TNPO3, TNRC6B, TOP2B, TOR1A, TP53, TRIM71, TRIO, TRPC6, TRPM3, TRRAP, TSC1, TSC2, TTN, TTR, TWNK, TYR, UBA2, UFSP2, UNC45B, UQCRC1, UROD, USP7, VAMP2, VCP, VHL, VKORC1, VPS16, VPS4A, VWF, WASHC5, WDR26, WFS1, WT1, XPR1, YARS1, YWHAG, ZFP57, ZMIZ1
Column: btaf305_supplementary_data.xlsx-Supplementary_Table_12-Unnamed_3

Genes (13): CACNA1B, CATSPER1, CNGA1, CNGA3, CNGB3, ITPR2, KCNA4, KCNU1, KCNV2, RYR3, TRPM1, TRPM6, TRPV6
Column: btaf305_supplementary_data.xlsx-Supplementary_Table_13-Unnamed_4

Genes (154): AARS1, ABCC1, ACTN1, ACTN2, AIRE, ANK1, ANK2, APC, APOL2, APOL4, AR, ARL2, ARL3, BRCA1, BRCA2, BRIP1, CACNA1C, CACNA1D, CACNA1E, CACNA1H, CACNA1S, CAPN5, CARD8, CASR, CFB, CFI, CHD2, CHD7, CHD8, CHEK2, CHRNA4, COL11A1, COL12A1, COL1A1, COL3A1, COL5A1, COL5A2, COL6A1, COL6A2, COL6A3, COL7A1, CRB1, CRYM, CTNND1, DNASE1, DPP6, EGFR, EIF2AK2, ELANE, EP300, EPHA2, ERBB3, ERBB4, ERCC6, ETV6, EVC2, F12, F13A1, FAT2, FBN1, FBN2, FGFR2, FH, FLG, FLT4, GCNT2, GFAP, GRIN1, GRN, GSDME, HECW2, HGF, IGF1R, INSR, IRF3, JAK1, JAK2, JPH2, JPH3, KCNA1, KCNQ1, KCNQ2, KCNQ3, KCNQ4, KIF1B, KMT2A, KMT2B, KMT2D, KNG1, KRT14, KRT2, KRT4, KRT5, KRT9, LAMA3, LDLR, LMX1B, LPA, LTBP3, MATN3, MET, MSH2, MUC5B, MYC, MYOF, NEFH, NFKB1, NFKBIA, NLRC4, NLRP1, NLRP12, NR3C1, OPN1SW, PAX2, PAX3, PBX1, PDGFRB, PKD1, PLCG2, PMP22, PROC, PRSS1, RAD54L, RANBP2, RASA1, ROR2, SCN11A, SCN1B, SCN2B, SCN4A, SCN5A, SLC5A2, SLC6A1, SLC6A2, SMARCA4, SPG7, SPTA1, SPTAN1, SPTB, SPTBN1, SRCAP, TBXA2R, TECTA, TEK, TGM6, TIE1, TNC, TNRC6A, TNRC6B, TP53, TP63, TRPA1, TRPC3, TTF2
Column: btaf305_supplementary_data.xlsx-Supplementary_Table_14-Unnamed_4

Paper: PMC12122210 (part 2 of 2)
